Paper: PMC10206066 (part 2 of 2)
Gene lists read by software from the paper's tables and supplementary files (Rummagene). Names were converted to human gene symbols, whatever the organism studied; row order is not kept.

Column: 41540_2023_275_MOESM3_ESM.xlsx-Drug_targets-Metformin
Caption: pancreatic secretion, and MAPK signaling, all of which are well-known to be associated with T2D9,**1**  Dataset 1
Genes (592): HP, EFEMP1, TCF7L2, TGFB1, H2AX, MT-ND1, GPX7, SLC28A1, MT-ND3, CERS3, HMCES, FANCB, FOXD3, NR1I2, NDUFC2, KIF11, RETN, HGF, NR3C2, PYY, POMC, FHL2, RAC2, DUSP1, SLC22A8, MC3R, CASP3, DPP10, CTRL, GPX6, DVL2, GLP2R, NLGN2, MAPK1, HNF4A, IRS1, TAB1, PRSS12, NR3C1, STYXL1, FGF21, MKI67, AGTR1, FOXA1, HPR, RPS6, IL1B, TNFSF11, CFLAR, APOA1, LMNB1, CES2, CELA2A, PROZ, ANO6, SOD2, FOXS1, ALG5, FOXI1, DUSP8, TMPRSS13, PAICS, PRKAA1, IGF2BP2, MAPK8, AMPD2, GAD2, LAD1, NLGN4Y, WDTC1, ADIPOQ, CES5A, GHRHR, NLGN1, SIRT1, UBE2D3, ACO1, CRTC2, FOXD2, PIK3C3, FOXP1, TMPRSS6, PSME3, KLK14, ILK, IGF2, SLC30A8, PLG, PTPN1, SELENOP, TPSAB1, EHD3, GCH1, AMPD1, DUSP3, AIFM3, PRSS33, GPT2, DBP, GSN, CNBP, MT-ND4, TEF, SLC22A7, INSR, FOXP4, SNCA, MRPS9, TP53, KLK4, GADD45A, APOE, KLB, MLXIPL, SLC28A2, MYF6, F10, CES3, TET1, TG, NDOR1, HNF1A, MST1, GOT2, MDK, FTO, HPN, COX18, FNDC5, FOXD4L4, ENGASE, FOXM1, HBA2, CEL, SLC47A1, MTHFR, SLC22A3, PRSS57, HTR3A, ATG12, CTRC, FOXL1, RBP4, GOT1, EPHA2, TFAM, MASP2, SLC22A6, AR, UCP2, TDO2, FOXA3, LIPC, MTOR, GANAB, PRTN3, CERS5, CRP, PRSS58, CRY2, NFE2L1, IAPP, BCL2, CORIN, F2, FFAR4, PPP5C, CTSG, SCARB2, CD8B, SUV39H1, CAB39, RAF1, SI, UCP3, AZU1, CMC2, SENP3, FOXN2, KLK11, CAT, ALPL, TBXA2R, ULK1, CYP3A4, NQO1, MYOG, TPSG1, MAPK3, TSC1, FOXD4L5, MTRR, CCND1, SLC15A1, SSH2, POR, STAR, FASN, RELA, TMPRSS12, ABCC8, NDUFS2, NOS2, EHD2, GLP1R, HBA1, PRSS36, PRSS22, FOXD4L3, GZMB, TNF, CASP7, GZMA, NAMPT, PROC, GPX2, WNT2, SERPINE1, CERS6, CAB39L, HBB, IL15, ATF6B, CFI, SHH, HMGB1, SAMM50, CREB1, CAPN10, NCF1, HMOX1, SLC2A5, PTPRN, SLC5A1, FSHB, PPARG, NCOA5, CCL2, CERS4, MAS1, CTRB2, ADIPOR1, RAC3, CELA2B, APEH, REN, TMPRSS11E, PTPN3, SLC6A3, SLC2A8, KLK1, CYBA, PLAU, SIK2, SSH3, CERS2, ATF6, RAB4A, LMBR1L, ELAPOR1, ACTC1, NPY, PCK2, HK2, NF1, VLDLR, RAC1, HSPA5, FABP4, PNPLA3, SERPINA12, STK11, DUSP16, SIK1, TMPRSS11B, MEF2C, CFD, IGFBP1, FAP, CYP17A1, PPP1CB, BCDIN3D, TNFRSF11B, FOXK2, TYW1, GIPR, TMPRSS11A, CFB, SLC2A12, GANC, CYP2C9, FOXI2, DUSP2, AKT1, RPTOR, NR0B2, KLK5, DUSP5, HSD17B13, DUSP26, TIMP1, CYBB, AMPD3, C1RL, GZMK, BCHE, CAMKK1, PRSS8, SLC2A2, SULT2A1, SP1, DVL3, CD36, GZMH, FOXP3, PGF, PRSS48, ALLC, FOXG1, BACE1, FOXB2, KLK15, HABP2, KLK2, ABCB1, VEGFA, FBXL5, SLC22A2, FOXB1, FOXP2, SHPRH, NOS1, ACACB, NRF1, TMPRSS7, FOXO4, ACTA2, LEP, PIK3CA, LCT, SDHAF3, KLKB1, STYX, SSH1, PDCD4, HHEX, PRSS38, YRDC, DDIT4, OXA1L, PRSS1, ACE, ERLIN1, CRY1, TSPO, COG2, MT-ND4L, PRSS50, KLK3, LPA, ALB, FOXR2, DPP6, ADIPOR2, TMPRSS2, KLK6, DPP9, RPS6KA3, G6PC1, TMPRSS4, GHRH, CELA3B, IL1RN, SIRT3, BAX, EIF4EBP1, FOXN3, SELE, CELA1, VCAM1, ICAM1, TMPRSS11D, JUND, IREB2, BAD, PSME1, IGF1, APOH, FOXE1, MEF2D, ELANE, ATG4A, SREBF1, MEF2A, DUSP29, SENP2, ATG4B, PRSS21, PIM2, HACL1, RHEB, FOXO3, IRS2, SLC5A4, SLC2A1, EGFR, TMPRSS15, QTGAL, ACR, ROMO1, PRSS27, MMP9, MMP2, AIFM1, DUSP4, PTPA, CES4A, NFE2L2, GCK, KLK13, TBC1D4, KAT6A, MLXIP, AHR, RPS6KB1, SLC22A1, F9, GCG, RGN, CAMKK2, IL6, GAPDH, IFT172, NDUFS7, SSU72, CDKAL1, BIRC2, NOS3, EHD1, SQOR, SHBG, LMF1, PRKCA, ACTA1, FOXJ2, CMA1, TMPRSS5, CYP1A1, SRL, FOXH1, PRODH, GPX1, KLK8, DUSP19, EPM2A, TGFBI, PRSS55, CXCL8, TRAF3, AMH, FOXJ1, PPARGC1A, ALPP, PTGS2, LEPR, FOXN4, KL, C1S, CEBPA, SENP1, FOXK1, AGTR2, CTRB1, GSK3B, FBN3, ATM, DUSP10, DUSP15, FOXD4, KLK7, ALPG, FYN, PRSS37, KLK12, FOXE3, APOB, GIP, MYF5, SENP5, SFRP4, C2, KCNJ11, PARP14, PDX1, DVL1, GSK3A, ATF4, PRSS54, CELA3A, FOXR1, NLGN3, PRSS53, LMNTD2, DPP8, SLC29A4, TAX1BP1, PGR, AKT2, FOXF1, UBE2V1, F12, TRH, STAT3, DICER1, IGFBP3, OVCH1, LMNA, FOXD4L1, F11, PRL, AOC2, CYP1A2, PRKAB1, GPT, MYOD1, PRKAB2, PSME2, NFE2L3, SIRT2, SLC2A4, TMPRSS11F, SCD5, GPX8, STYXL2, TSC2, PRKAA2, STRADA, HLF, DPP4, F7, LCTL, MYC, ST14, DPM1, AURKA, PCK1, ACHE, KRT80, CES1, SLC5A2, GHRL, IFT88, WFS1, IL10, CASP8, SMUG1, DUSP12, CTH, NFKBIA, GNRH1, NLGN4X, CLIC1, ATIC, FOXN1, PLAT, HGFAC, BCL2L1, MASP1, KLK10, GZMM, UBE2D2, EXT2, AOC3, AOC1, RPS6KA1, SSTR2, DUSP22, ERBB2, PTEN, SLC47A2, PRKCG, FOXQ1, EHD4, TPSD1, AIM2, FOXJ3, HACL2, GCGR, LMNTD1, INS, PRSS3, FOXO1

Column: 41540_2023_275_MOESM3_ESM.xlsx-Drug_targets-Unnamed_1
Caption: pancreatic secretion, and MAPK signaling, all of which are well-known to be associated with T2D9,**1**  Dataset 1
Genes (37): TP53, CD36, NOS2, DUSP1, MAPK1, MAPK3, FOXO4, TAX1BP1, WNT2, TNF, AGTR1, VEGFA, FOXA1, MAPK8, POMC, SP1, TGFB1, AR, FOXO3, MMP2, HNF4A, RAF1, RPS6KA1, AMH, CCL2, HSPA5, MMP9, PIK3CA, ICAM1, IL10, AKT1, CCND1, NOS3, MYC, APOA1, PTPN1, FOXO1

Column: 41540_2023_275_MOESM3_ESM.xlsx-Drug_targets-Probucol
Caption: pancreatic secretion, and MAPK signaling, all of which are well-known to be associated with T2D9,**1**  Dataset 1
Genes (135): DUOX2, VCAM1, LCAT, CYP7A1, HMOX2, C4BPA, SMS, KCNH2, CLEC2L, MVD, ARAF, COQ10B, CCL2, CLEC4A, CAT, SCARF1, ANGPTL3, HMOX1, PDSS2, APOB, NR3C1, CLEC19A, PPP1R17, NR1I2, COQ7, B4GALNT1, MTHFR, ABCA1, CLEC12B, KCNJ5, CLEC1A, APOH, KLRK1, BRAF, CD69, TYR, PRG3, CD2AP, MAPK14, CD55, APOA4, ETFA, COQ5, SFTPA1, CLEC4G, REG1A, SCARB2, DPM1, MAGI1, CLEC1B, NDUFV1, ICAM1, CD72, LDLR, C4BPB, PPIF, MT1X, ABCA3, CES1, ASGR1, CLEC12A, CD207, CSMD3, SUCO, PARK7, CLEC2D, COQ8B, APOA2, AKR1B1, SCARB1, GPX1, CLEC11A, COQ9, COQ8A, PRG2, CHODL, ITIH4, NOX5, SELE, TF, REG3A, NPC1L1, MAPK12, CLEC9A, CETP, APOE, CSF1R, FBN1, CR1L, KLRD1, MAPK11, COQ10A, ALB, NPC1, REG1B, APOA1, TBXA2R, CLEC5A, RAF1, KLRB1, CDKN1B, CLEC6A, OLR1, QTGAL, PRKN, CD209, MAPK1, SFTPA2, ALG5, REG4, MAPK3, KLRG2, MAPK13, COG1, KLRF2, MT1E, CLEC7A, CLEC2A, REG3G, MT2A, CLEC2B, CYB5D2, CLEC4M, FCER2, LPA, GBA2, GPX2, TGFB1I1, KLRG1, COG2, SNCA, MT1A, DUOX1, LY75-CD302, APOA5

Column: 41540_2023_275_MOESM3_ESM.xlsx-Drug_targets-Unnamed_3
Caption: pancreatic secretion, and MAPK signaling, all of which are well-known to be associated with T2D9,**1**  Dataset 1
Genes (8): MAPK11, CCL2, MAPK1, RAF1, ARAF, APOA1, ICAM1, MAPK3

Column: 41540_2023_275_MOESM3_ESM.xlsx-Drug_targets-Fluvastatin
Caption: pancreatic secretion, and MAPK signaling, all of which are well-known to be associated with T2D9,**1**  Dataset 1
Genes (146): PCSK9, TSPAN31, TSPAN13, RNF38, MRAS, TFRC, ACE, TSPAN5, GPT, ANXA4, AQP10, CD37, MAPK6, RNF103, TSPAN19, PRPH2, RNF149, RHOA, ALDH18A1, CD9, RLIM, COG1, APOA5, ING1, TSPAN1, SLC10A1, RNF43, RNF111, TSPAN18, ING4, TSPAN17, ABCG2, TSPAN14, TSPAN3, APOE, TSPAN4, F3, AQP2, RNF181, COQ10B, IL6, PSMC4, BTAF1, EP300, APOA1, PPIG, APOA2, CYP3A7, ETV3, EPHX2, ING2, MMP1, GOT1, THBS1, PJA1, UPK1B, GLUD1, GPT2, AKT1, APOA4, CD81, ITIH4, FBXL2, NOS2, CD82, DPPA3, PPP1R17, COQ10A, SELP, NCS1, AQP7, CYP2C8, AQP3, PIK3C2A, TSPAN9, TSPAN15, CYBA, RNF11, CYP3A43, HMGCS1, RNF215, CACNB3, CRP, ERCC6L2, SERPINE1, COG2, OLR1, CYP2C18, ARK2C, CETP, TSPAN8, CD151, APOB, ABCA7, TSPAN16, AQP9, RNF103-CHMP3, RAB1A, ICAM1, ING5, CYP3A5, RNF32, HMGCS2, TSPAN6, CD53, CD63, ING3, NFE2L2, ERCC6L, GLUD2, CYP1A1, CYP2C9, RNF6, HMOX1, CACNB4, ZSWIM2, TAF3, RNF24, RNF122, HMGCR, PON1, ZNRF3, TSPAN12, ID1, SOD2, GAPDHS, ROM1, PNMA8B, LDLR, CYP3A4, SLCO1B1, GAPDH, RNF126, UPK1A, PJA2, ERCC6, RNF150, NOS3, TSPAN11, LPA, TSPAN2, RNF130, RNF44, MTTP, TSPAN7, CREBBP

Column: 41540_2023_275_MOESM3_ESM.xlsx-Drug_targets-Unnamed_5
Caption: pancreatic secretion, and MAPK signaling, all of which are well-known to be associated with T2D9,**1**  Dataset 1
Genes (10): F3, AKT1, EP300, ICAM1, RHOA, RNF11, APOA1, NOS3, NOS2, CREBBP

Column: 41540_2023_275_MOESM3_ESM.xlsx-Drug_targets-Allopurinol
Caption: pancreatic secretion, and MAPK signaling, all of which are well-known to be associated with T2D9,**1**  Dataset 1
Genes (331): EIF1B, BCHE, BCKDHA, POLL, IL6, GPX1, GPX2, PATZ1, SERPINA5, TBC1D15, PRSS48, SLC37A2, KLK1, XDH, PRTN3, CFB, C1S, PDF, AKR1E2, PTGIS, MLXIP, MCCC2, REN, PRSS54, HSF1, TMPRSS12, TMPRSS6, ENO2, TRMO, G6PD, RGS9, CARNS1, TBC1D17, EEFSEC, ENOPH1, TPSG1, CYP39A1, CELA1, ADCYAP1R1, ENO1, CD4, PSEN2, PRSS1, PMEL, CELA3A, AZU1, GPR108, MLXIPL, PRSS38, ALPL, VDAC2, NPC1, MC1R, INSRR, GRM7, F11, GRM6, PMS1, HSP90AB1, MTREX, SF3B3, NCF1, NOS1, CLIP1, SETD1A, PVR, GZMH, KLK7, PRSS3, HP, IL2, TNF, AKR1B10, CSF3, TMPRSS15, GPX3, APRT, ARG2, VCAM1, CYP7B1, AOX1, POLB, SLC23A3, TBC1D21, ACE, ACR, MPO, ITGA4, HSP90AA1, UGCG, GZMB, HAS3, SKIC2, CRY2, CFI, PNP, TMPRSS13, CYBA, PRX, MASP2, SLC22A12, KLK6, CD8A, MICAL3, SRD5A1, ESPNL, KLK5, TPSAB1, CTRB2, HLA-B, RTN4IP1, HAS2, MST1, HSFY1, F12, ATXN10, ITGAM, TMPRSS7, HNF1A, TMPRSS11E, CRYZ, F10, SELENOF, TMPRSS11A, PRSS58, ATP9A, COQ2, MLH1, MLH3, GPR107, CSTB, PRSS37, ASXL1, C1RL, SLPI, UROD, TMPRSS2, HGF, GPX4, RCBTB1, SELENOT, LATS1, TRMT10A, HAS1, TMPRSS5, HARBI1, PROC, ALOX5, IRS2, SLC37A1, SEC63, DERA, ATP6V0A4, HSF2, MRPL3, KLK11, DNTT, PRSS33, MASP1, PDSS1, TNFRSF10B, VDAC3, TMPRSS11D, ATP5F1C, GOT2, GOT1, C2, CELA2A, CASD1, TRMT10B, ASS1, FOS, TYMS, GDPD5, KLK12, PRSS27, VAT1L, OVCH1, CTSG, SLC37A3, TMPRSS11B, SRSF7, PRSS57, CTRC, CMA1, ATP9B, IL15, GCG, PROZ, HLA-C, NR1I2, CCL19, ALPG, ACACB, PLG, CFD, C4A, HSFX1, NR6A1, SREBF1, H6PD, THNSL1, KLKB1, TIMM44, CRH, PPCS, ALB, GZMK, GPX7, DECR1, NPC2, SRSF3, ENO3, GSR, CRY1, CORIN, CXCR4, CTRB1, CD40LG, F2, KLK14, HABP2, MRAP, GZMA, CTRL, PRXL2B, FPGS, PMS2, PLAT, PRSS36, HSFY2, BMAL2, SPRN, CELA2B, LTA, ARG1, TAT, GZMM, CRYZL1, ST6GAL1, G6PC1, HPN, TMPRSS11F, KLK2, CRP, AKR1B1, GDPD4, GRM4, CIITA, TPSD1, CAT, PPCDC, HPR, F7, HLA-A, LPA, TBC1D25, FASLG, CD8B, SLC2A9, PRXL2A, KLK10, EIF1, CYB5D2, IARS1, HSPA4, SLC23A2, ENO4, ELANE, KLK15, TXN2, AIM2, GPX6, NOX3, HMOX2, CYP51A1, NHEJ1, F9, WDTC1, VAT1, CELA3B, SLC23A1, PRSS22, KIF1B, MECR, SELENON, G6PC2, TMPRSS4, CYP7A1, MYH9, KLK3, TSTD1, RGS11, PRSS55, HGFAC, NOS3, PRSS21, KLK4, ALPP, RETNLB, KLK13, CYP8B1, AFP, SCRIB, KIR3DL1, PCCB, PRSS12, PLAU, PRSS50, SRM, GDPD2, ST14, IKZF1, IFNG, COPS5, KLK8, BMAL1, MICAL2, GRM8, GPX8, TP53I3, PRSS53, TRMT10C, POLM, TFIP11, GPT, MOCS3, GPT2, VDAC1, HPRT1, PRSS8

Column: 41540_2023_275_MOESM3_ESM.xlsx-Drug_targets-Unnamed_7
Caption: pancreatic secretion, and MAPK signaling, all of which are well-known to be associated with T2D9,**1**  Dataset 1
Genes (9): ITGAM, HLA-A, FOS, TNF, NOS3, COPS5, HSP90AB1, HSPA4, CXCR4

Column: 41540_2023_275_MOESM3_ESM.xlsx-Drug_targets-Fenofibrate
Caption: pancreatic secretion, and MAPK signaling, all of which are well-known to be associated with T2D9,**1**  Dataset 1
Genes (337): F12, PPP1CC, MTRFR, STK11, GNPNAT1, AKR1B10, COL5A1, CCL2, MOCOS, SOCS3, ADAMTS12, KL, CYP2C9, FABP9, MMP2, WNT2B, SCARB2, CETP, CYP8B1, MAPK1, CASP3, MAPK8, PMP2, SERPINA12, CYP4F22, NOS1, LRP6, GALK2, APOC4, CYP2A7, ABCB4, CYP27A1, FGF19, TGFBI, ALDH8A1, SREBF1, IFNG, ALPP, ACBD4, BCAP31, MMP19, COPS7B, NPHS1, NR1H2, MMP25, CYP46A1, APOB, CYP39A1, ALPL, CRP, MAT2A, MMP24, CYP4Z1, COPS8, CYP4A22, ACAD9, IFFO2, PCTP, CD40, RBP1, CREB3L3, RBP4, PRPF31, PTGIS, TSC22D4, CYP7B1, LEP, GRPEL2, APOA1, LCAT, KCNH2, CYP3A43, CPT1A, CYP11A1, NUDCD2, GOT2, CYP2C19, ADIPOR2, CFTR, LDLR, MTRR, SLC2A4, UGT2B4, DNAL4, CYP2J2, CD36, SLC27A2, ALDH1A2, CYP4F11, BCL2L1, CD44, MTRF1, ACBD6, BCL2, ALDH5A1, ALDH7A1, KLHDC9, ACADS, EPHX2, LPA, CYP3A5, PLTP, CYP4X1, ABCD1, ACADVL, SAMD8, CYP26B1, AP5S1, FGF23, FABP5, APOA5, CYP2R1, LPCAT1, GRPEL1, ICAM1, MMP7, ACOX2, MYOD1, CYP27C1, CYP2E1, PRKAA1, CYP20A1, ALDH3A1, COPS7A, ESPL1, PTK2B, LSM14A, ALDH16A1, RELA, NFKBIA, FADS1, FABP2, CPT2, GCDH, ADAMTS7, CYP2S1, CYP2U1, IL1B, CYP3A7, PON1, CRAT, SERPINE1, ACADM, ALDH1A3, HPS3, MMP1, CYP2C8, ALB, DGAT1, ID2, ADIPOQ, CYP51A1, SREBF2, SEC24C, COG2, PPP1CA, DYNLL1, UCP3, SGMS2, ALDH1L1, COASY, ALDH4A1, ABCD4, MYOG, NPHS2, BIRC3, KLHDC3, CYP7A1, ACE, CYP2C18, UGT1A3, PPARG, CYP4V2, DYNLRB1, SLC25A17, PSENEN, WNT2, EDN1, FN1, ACBD5, NR0B2, PCK2, CYP1A2, IGF1, NR1H3, CYP2A13, GSTP1, SGMS1, NOS3, CDC6, TBXAS1, ALDH3A2, FABP7, VCAM1, ALPG, PNPLA2, DLGAP4, SLC2A1, CYP17A1, CYP4F12, ALDH9A1, PRKAB1, FBXO42, PLA2G7, CRABP2, RBP5, TNFRSF11B, CYP4B1, MGLL, CYP11B2, RABEPK, MAPK9, CYP4A11, SMAD4, APOA2, KLB, COPS3, APOC3, ECI2, CYP2B6, CCND1, APOA4, NCF2, KLHDC2, ACADSB, CYP2W1, MRPL58, GTF3C5, FARS2, APOC2, TIMELESS, SF3B3, NUDC, FIP1L1, MSTN, FABP6, RETN, RBP2, PPP1CB, PERP, RBP7, FABP3, SOD2, ALPI, NOP58, PPARD, MMP3, ACOXL, GPT, CYP1A1, BCL2A1, PCSK9, FGFR1, FARSA, NDOR1, KLHDC1, CYP11B1, HGFAC, MMP17, CYP27B1, DYNLRB2, NOP56, CYP24A1, ACBD7, EGFR, CAT, FABP1, CYP2F1, GPT2, ALDH1L2, MMP9, NUDCD3, ALDH3B2, VEGFA, KCNH7, MPI, CYP4F3, PRKAG1, CD40LG, ORC1, FABP12, CPT1B, SELE, PEX11A, SEC24D, LTA, MMP16, TNF, COPS2, PARN, FABP4, SIRT1, LSM14B, CRABP1, MMP13, POR, GALK1, PSMD11, CYP26A1, ALDH1A1, FGFR4, SCARB1, FOXO1, ABCD3, SEC24A, FGF21, MMP15, CYP2A6, LRP8, NR1H4, LIPC, TDP1, SEC24B, ALDH2, TSC22D1, ABCD2, ACAD8, MTRF1L, ABCA1, VLDLR, KLHDC10, TYW1, FITM2, CAV1, APOE, PLXNB3, CCK, CYP4F2, ACSBG1, ACOX1, ALDH1B1, ACOX3, CYP3A4, NOS2, ALOX12, MMP14, IL6

Column: 41540_2023_275_MOESM3_ESM.xlsx-Drug_targets-Unnamed_9
Caption: pancreatic secretion, and MAPK signaling, all of which are well-known to be associated with T2D9,**1**  Dataset 1
Genes (19): FGFR1, CAV1, SREBF2, WNT2, MMP9, APOA1, NOS2, MMP2, MAPK8, SMAD4, CD36, FOXO1, NOS3, ICAM1, CCL2, TNF, VEGFA, MAPK1, CCND1

Column: 41540_2023_275_MOESM3_ESM.xlsx-Drug_targets-Clofibrate
Caption: pancreatic secretion, and MAPK signaling, all of which are well-known to be associated with T2D9,**1**  Dataset 1
Genes (327): ST14, SDC2, GALK1, CBS, RNPEP, NDST2, FABP6, CP, CYB5R2, PRSS22, ALDH6A1, TMPRSS5, KLK10, CSNK1A1, PEX2, CCNA2, HP, ADA, LNPEP, KLK3, CFD, BCAT1, C1RL, LTA4H, KLK13, KLK4, VEZF1, MYB, PRSS36, FABP1, LCAT, APOA1, PRSS1, ACR, CPT1A, TMPRSS4, YWHAB, PRSS54, TPSD1, EHHADH, EZH1, CDK4, CELA3B, GZMK, CORIN, UGT2B4, EPO, MASP1, PLG, PRSS3, CELA3A, CPT2, F7, F12, GNPAT, CYB5R3, PDPK1, KLK7, SLC25A20, PRSS33, PRSS57, GZMH, BCAT2, GPX6, GAST, LVRN, PRSS27, EZH2, CTRL, ILK, PLAT, PLCB1, PRSS48, SLC9C2, PRSS37, CYP4F3, BCKDHB, TOMM40, PRSS50, PPIF, DECR1, PRTN3, MAPDA, PI16, TRHDE, MST1, PRSS55, PSMB1, C2, PPIA, CPA3, PROC, F10, CTRB1, APOB, TNFSF11, GPX2, OVCH1, PTPRO, PRSS53, KRT19, MT-ATP6, KLK6, GPT, ECHS1, KLK11, LONP1, AUH, SLC22A5, UNG, CSTB, HGF, ADA2, ABCA1, CTSG, CYB5R4, CRAT, KLK14, NPEPPS, ACOX3, UGT1A1, EGFR, LPA, FABP3, MMP9, PLAU, KDELR3, XDH, PEX10, FASTKD3, SLCO1B3, CUBN, TF, CPT1B, IL6ST, TMPRSS11F, GUSB, TCF7L2, ANGPT1, GALK2, ANKRD45, SOD1, SLC25A17, ERAP1, APOA5, PPARD, HPR, SORD, MASP2, KLK8, SLC26A3, AOPEP, CSN3, AZU1, BMP6, VRK2, TLL2, ACAD8, TMPRSS11E, ENPEP, ACAD9, F2, TLL1, PLCG1, GCG, TNFRSF8, RNPEPL1, BCKDHA, CAT, FIS1, CYP4A11, ELANE, AK9, PCSK7, MAPK3, CYB5A, OXNAD1, PRSS12, SLCO1B1, TPSAB1, GSTP1, CDK1, BRMS1, CPT1C, APOA2, CYP4A22, HGFAC, HPN, GPT2, CTRB2, TMPRSS11D, ATP5F1A, VRK1, APOC3, CROT, CD14, TMLHE, ALB, ACADVL, NQO1, TMPRSS11A, SCARB2, SLC9A3, MBTPS1, CYP4F2, PEX11A, CHAT, TMPRSS13, F11, CSNK1E, CELA2B, PROZ, TMPRSS6, CD36, CYB5R1, RANBP2, HABP2, MYC, PPARG, KDELR2, KLK15, TMPRSS11B, BMP4, PSTPIP1, BMP7, ACOXL, NUP133, TMPRSS7, PEX3, PCNT, EPHX2, EPHX1, PPIAL4D, HPGDS, TMPRSS15, PRSS21, PRSS8, HADHB, GZMA, GCDH, SLCO1A2, F9, PRSS58, SLCO1B3-SLCO1B7, GOT2, PDGFA, CMA1, GPX3, GSTM2, HMOX1, GCH1, SCARB1, BBOX1, PAPSS2, GZMM, INHA, KLK5, KLK1, TTBK2, SLC5A4, TTBK1, TMPRSS12, CYP3A4, GRM1, CYP2E1, CCND2, ANGPT4, HIF1A, CFI, HADHA, KCNJ1, HMGCR, CELA1, EPHB1, APOA4, C1S, GZMB, CYP7A1, GPX1, ATP5MF-PTCD1, HACL2, SCNN1G, KLK2, TOMM40L, CTRC, PEX14, CFB, RBM23, AOX1, SIX3, PPA1, TPSG1, PRSS38, KLKB1, KDR, CYP2B6, INS, CSNK1D, HACL1, PEX5, BMP2, ALDH3A1, CELA2A, ACOX1, ACADM, GPX4, ANGPT2, CSNK1A1L, BMP5, SERPINC1, ACADS, TMPRSS2, VRK3, SIX6, ACADSB, PPIAL4G, ERAP2, LONP2, ANPEP, PPIG, ACOX2, C1QA, KLK12, CYP1A1, BMP1, SETD7, KDELR1

Column: 41540_2023_275_MOESM3_ESM.xlsx-Drug_targets-Unnamed_11
Caption: pancreatic secretion, and MAPK signaling, all of which are well-known to be associated with T2D9,**1**  Dataset 1
Genes (9): CDK4, PLCG1, NUP133, CD36, APOA1, MMP9, MAPK3, MYC, C1QA

Column: 41540_2023_275_MOESM3_ESM.xlsx-Drug_targets-Masoprocol
Caption: pancreatic secretion, and MAPK signaling, all of which are well-known to be associated with T2D9,**1**  Dataset 1
Genes (95): TP53, UGT1A7, CASP3, EYA2, HSD17B12, KCNK1, ACSM4, EYA1, CAT, MAPK3, CASP9, CASP8, ACSS2, PLD2, IL3, PADI3, KCNK7, SOD1, RB1, ALOX15B, TNFRSF10B, ALOX5, JUN, UGT1A9, FOSL2, ACSM1, KCNK16, FAS, ACSM3, TGM1, ACSM6, EYA4, THBS4, ACSS1, CCND1, LOX, PRKCG, RPE65, AACS, AKT1, EIF5A, PLD3, PLA2G1B, KCNK6, NOS3, KCNK2, CUL1, KCNK4, ALK, DHRS7, PLD1, GPLD1, PCNA, BCO1, PLP2, MOCOS, PRKCA, IL1B, ACSM5, PTGS1, TNF, STAT3, MYC, PADI1, ACSS3, KCNK18, BAX, HSD17B3, EIF5AL1, HSDL1, TBXA2R, CDH1, NSF, MAPK1, BCO2, A2ML1, HSD11B2, KCNK10, ALOX15, ODC1, PLAAT1, ACSM2A, IL2, KCNK5, ALOX12, FPR1, PTGS2, EIF5A2, KCNK17, LIPE, CHEK1, UGT1A10, UGT1A8, UGT1A1, ACSM2B

Column: 41540_2023_275_MOESM3_ESM.xlsx-Drug_targets-Unnamed_13
Caption: pancreatic secretion, and MAPK signaling, all of which are well-known to be associated with T2D9,**1**  Dataset 1
Genes (12): TP53, PCNA, NOS3, MAPK3, AKT1, TNF, CASP9, CCND1, CHEK1, MYC, MAPK1, FPR1

Column: 41540_2023_275_MOESM3_ESM.xlsx-Drug_targets-Pentoxyifylline
Caption: pancreatic secretion, and MAPK signaling, all of which are well-known to be associated with T2D9,**1**  Dataset 1
Genes (250): ABCC9, CTSL, CXXC1, TMPRSS11D, CD40, PCNA, GZMA, TGFB1, CELA3B, IL6, CHI3L1, PRSS1, KLK4, BPTF, MAPK8, TALDO1, LDHC, PRSS36, PLAT, EHD2, CREB1, TMPRSS13, SRL, NPPB, FOS, PTGS2, HGFAC, TMPRSS7, CFD, BAHD1, RAB11A, TNFSF10, KLK1, AQP8, MASP1, ALDH7A1, CTSC, VCAM1, IL10, SHC2, ABCC8, KLK8, CASP3, PTGER4, PROZ, KLK5, ACVRL1, KLK2, PDE5A, TPSG1, TK1, IL2, CHIA, CTRC, PRTN3, S100B, PDE1B, CTSF, PRSS12, TP53, PRKCG, FAS, IL1B, ABCC5, PRSS22, MASP2, CELA1, RAB11B, FGF2, PRSS8, TNFRSF10A, TMPRSS11B, PRSS50, PRSS27, CFTR, AQP1, ST14, HGF, PRSS57, PLG, IL1RN, TNFRSF1B, ICAM1, F12, RABL2A, ELANE, F11, CTSB, CTSZ, CCL2, TGFBI, GOLGB1, CELA2A, EIF4E1B, CMA1, LDHA, CFI, MLYCD, KLK11, CHI3L2, CHIT1, CSF2, CARTPT, CTRB2, LPA, CTSV, KLK7, IL4, KLK10, OVGP1, KLK6, PARP1, TMPRSS12, ABCC11, CELA2B, TMPRSS15, IPO8, PRSS3, ADORA1, DIDO1, IL12B, ACE, DTYMK, GZMH, APRT, SPAG16, KLK13, ALB, ITGAM, WEE1, AQP5, KRT5, PRSS37, ABCC3, CFB, KLKB1, CTSO, RPP38, CRP, C2, CYP1A2, LTA, PDE4B, PRSS53, CTSK, IL12A, TPSAB1, IL2RA, EHD3, TPSD1, PRSS48, AQP4, EHD4, GZMB, F7, CTSH, TMPRSS4, CTSG, TMPRSS2, ABCD2, GADD45A, NOS1, RAB25, KLK15, KLK12, CMPK2, LDHB, ABCC6, C1S, IL1A, CYCS, PRSS33, TMPRSS11E, ABCC12, IL15, TNFRSF10B, PDE1C, RASA4, CCND1, PRSS21, F10, EIF4E, HABP2, PRSS54, CTRL, OVCH1, ABCC10, TMPRSS11A, HPR, CTSS, TMPRSS11F, RASA4B, CTRB1, ADORA2A, MCL1, EHD1, TMPRSS5, PLAU, DIABLO, KLK14, PRSS38, MST1, PTHLH, SORD, AZU1, ABCD1, CELA3A, CXCL8, C1RL, REL, SNU13, ACVR1, CTSW, PROC, NT5E, AQP2, MAPK9, TDRD7, BCL2L1, TNF, GZMK, ABCD3, NOS2, GZMM, PRSS58, HP, PRSS55, ABCC1, EP300, HPN, RABL2B, TMPRSS6, SERPINE1, CREBBP, CORIN, PDE6A, ACR, RASAL1, IFNG, F9, IPO7, KCNH4, AQP6, KLK3, F3, PEX19, DPH7, F2, MPO, CFLAR

Column: 41540_2023_275_MOESM3_ESM.xlsx-Drug_targets-Unnamed_15
Caption: pancreatic secretion, and MAPK signaling, all of which are well-known to be associated with T2D9,**1**  Dataset 1
Genes (16): PCNA, ICAM1, PARP1, FOS, TNF, TP53, IL10, ITGAM, F3, TGFB1, EP300, CCND1, MAPK8, CREBBP, CCL2, NOS2

Column: 41540_2023_275_MOESM3_ESM.xlsx-Drug_targets-Edaravone
Caption: pancreatic secretion, and MAPK signaling, all of which are well-known to be associated with T2D9,**1**  Dataset 1
Genes (59): HSPA5, AQP5, POR, FGF9, AQP2, AQP6, PSCA, NXNL1, TRAK2, PTPN6, GPX4, VEGFA, FGF20, NGF, CMAS, AQP8, PBX3, TMPRSS11D, FADD, BCL2L1, SPDEF, ZEB2, IL1B, MMP9, TYW1, AQP4, NSF, SPIB, TRAK1, MAPK8, IL15, NDOR1, BCL2, MTRR, EFEMP1, MAPK7, PTPN11, EGFR, PMP2, NXNL2, NOS3, AGTR1, SPI1, GRK7, NXN, NOS2, GMPS, PTPN22, CDC25A, HIF1A, NOS1, POU4F1, PBX2, ERBB2, AQP1, CAT, POU4F2, KARS1, PLAT

Column: 41540_2023_275_MOESM3_ESM.xlsx-Drug_targets-Unnamed_17
Caption: pancreatic secretion, and MAPK signaling, all of which are well-known to be associated with T2D9,**1**  Dataset 1
Genes (10): NOS3, FADD, PTPN11, MMP9, MAPK8, SPI1, HSPA5, VEGFA, NOS2, AGTR1

Column: 41540_2023_275_MOESM3_ESM.xlsx-Drug_targets-Ezetimibe
Caption: pancreatic secretion, and MAPK signaling, all of which are well-known to be associated with T2D9,**1**  Dataset 1
Genes (138): CETP, RNF14, CCK, NR1H2, APOA2, SLC27A4, HMGCR, ABCG1, STARD3, ERAP1, SULT2B1, LPA, AKR1C1, ERAP2, NAPSA, UGT2B15, COG2, DCAF8, NOD1, PLTP, SLC27A6, STARD6, AKR1C3, SLC7A3, RARG, DCAF8L2, CRP, NR1H4, DR1, CYP4V2, NGDN, GOT2, IPO9, CCNA1, LDB3, SCARB1, GCG, SLC7A2, APOB, UGT1A3, ACAT1, GBA2, LNPEP, RNPEP, COQ10B, NR2F2, SCARB2, STC1, AKR1D1, GPT, AKR1B1, MBTPS1, NPC1, UGT1A1, OCA2, SOAT1, HMGCS2, CCNF, SEC24A, SLC7A1, SREBF1, AKR1A1, ADIPOQ, AOPEP, LDLRAP1, AKR1C4, RNPEPL1, LIAS, APOE, HPS3, UGT2B7, WDTC1, CYP3A4, REN, STARD5, CLDN1, GPT2, PNLIP, NARS1, CD68, CXCL16, VPS51, ACE, GOT1, AKR1B10, ENPEP, NPC1L1, SREBF2, LVRN, RXRA, DARS1, LTA4H, DCAF8L1, ITGAX, SLC27A5, APOC3, ABCB4, CYP7A1, LDLR, DCAF6, SCAP, TBC1D5, LCAT, CCNA2, SLC27A2, NR1H3, PPARG, NPEPPS, NR2F1, AKR1C2, CTSD, CSN1S1, COQ10A, LIPC, APOA1, CD5L, SLC7A4, SLC27A1, TRAPPC11, CD36, APOF, ANPEP, AKR1E2, CTSE, STAR, ABCG8, PCSK9, MTTP, ABCA1, NARS2, PLA2G7, EVC2, TSC2, TRHDE, SLC7A14, ERH, AKR1B15, IL6

Column: 41540_2023_275_MOESM3_ESM.xlsx-Drug_targets-Pramipexole
Caption: pancreatic secretion, and MAPK signaling, all of which are well-known to be associated with T2D9,**1**  Dataset 1
Genes (206): GPR83, DRD3, HTR1E, HTR6, PTGER3, GPR27, LTB4R2, TAAR6, PTGER1, TAAR1, AVPR2, DAD1, MC5R, HCRTR2, HTR2C, MAOB, UTS2R, TRHR, GPR37L1, KISS1R, GPR63, CCKBR, GPR84, PTGER2, BDNF, NMBR, SLC30A10, MC3R, GPR52, PLCD1, PLCH1, DRD4, DRD2, GPR12, GRPR, RAB3A, PTGFR, CCR9, AKT1, LRRK2, HRH2, ADRB1, GPR142, NMUR2, GPR85, ADORA1, COQ10A, PROKR1, NTSR2, NPY2R, FFAR4, TAAR2, NPFFR1, COMT, MC2R, NPY5R, SLC22A3, GALM, AIM2, NPY4R, HTR7, OPN5, MCHR2, HTR1F, PLCZ1, OPRL1, LSP1, NPSR1, MC4R, SLC6A2, GPR139, ATOX1, RXFP4, GALR1, NTSR1, EDNRB, CCR1, CCR5, GPR26, RAB3C, APLNR, OPN1SW, MC1R, GPR37, SLC29A1, GPR135, PLCH2, HTR1B, CCR4, NPY1R, ADRB3, SNCA, SLC22A5, ADORA2A, HTR5A, OPN3, OPRM1, RAB6C, OPRK1, GPR150, GALR2, GPR22, PARK7, GPR148, SSTR5, LTB4R, PROKR2, GPR6, BDKRB1, HRH3, GPR19, ADRA2C, CCR3, LPAR3, HTR1A, GPR65, GALR3, AGTR2, SSTR4, EDNRA, PPP4C, FXYD1, AGTR1, OPN1MW2, RRH, MCHR1, GNRHR, ADRB2, TAAR8, C9orf72, GPR61, RAB6A, PLCD4, ADRA1D, PLCB2, GPR62, PLCB3, RXFP3, PTGIR, CHMP2B, SLC6A3, HTR4, OPN1LW, GPR45, MLNR, HTR2B, PLCB1, GPR173, AVPR1B, SSTR2, RTN4, NMUR1, RAB6B, CXCR4, LPAR2, TH, GPR88, ADRA1A, ADRA2A, GPR78, RHO, CNR1, SLC29A2, OPRD1, PTGER4, BRS3, PRLHR, CNR2, LRTOMT, GPR119, LPAR1, GPR161, NPBWR2, TBXA2R, GHSR, NPFFR2, ACKR3, PTGDR, PDSS2, DDC, ADRA1B, OXTR, HCRTR1, QRFPR, SLC22A4, TMIGD3, COQ10B, BCHE, ADORA2B, CCKAR, AVPR1A, SSTR1, GPR39, BTBD9, GPR151, GPR176, CXCR6, TAAR5, OPN4, PLCL1, GSK3B, DRD5, HRH4, RGR, GPR3, PINK1

Column: 41540_2023_275_MOESM3_ESM.xlsx-Drug_targets-Unnamed_21
Caption: pancreatic secretion, and MAPK signaling, all of which are well-known to be associated with T2D9,**1**  Dataset 1
Genes (7): CCR5, AGTR1, PLCB3, AKT1, CCR1, PLCB2, CXCR4

Column: 41540_2023_275_MOESM3_ESM.xlsx-Drug_targets-Cholestyramine
Caption: pancreatic secretion, and MAPK signaling, all of which are well-known to be associated with T2D9,**1**  Dataset 1
Genes (105): SLC10A7, SLC10A6, GPT, SMARCA5, CYP4F3, LONP1, PLTP, FGF19, HELLS, EPX, HLTF, SETD1A, EP400, ABCA1, ATP8B3, ZRANB3, RAD54L, CYP7B1, PPP1R17, CYP4F2, MRPL49, SMARCA2, CHD6, FABP6, MTTP, SCGB1D2, HSD3B7, COG1, CETP, ANXA2, CHCT1, ATP8A2, LDLR, NR1H4, GPT2, TMPRSS11D, CHD7, ABCB4, LIPA, SLC10A1, SLC10A3, COG2, APOC3, UROS, SMARCA1, CYB5A, ALDH18A1, SMARCAL1, PDE8B, ATP9B, GPBAR1, CEL, CYP8B1, SLC10A5, LCAT, CYP4F11, CHD3, CHD4, CHD1L, RAD54B, CYP7A1, PDE8A, CYP2B6, SETD2, CHD9, SRCAP, PCSK9, NR0B2, CHD1, HMGCR, CYP4F22, SHPRH, EPHX2, ATP8A1, ATP9A, CYP4F12, LPO, CRP, CYP27A1, GBA2, GCG, FECH, ABCG8, SCARF1, LPA, APOE, HMGCS2, CAV1, ATRX, APOB, ITIH4, UROD, ABCG1, CHD2, GP1BA, APOA1, LIPC, SQLE, RAD54L2, SLC10A2, LSS, CCK, MPO, SLC10A4, NPC1L1
